Gene lists read by software from the paper's tables and supplementary files (Rummagene). Names were converted to human gene symbols, whatever the organism studied; row order is not kept.

Genes (330): ABL1, ACTB, AKT1, AKT2, AKT3, ALK, ANKRD26, APC, AR, ARAF, ARID1A, ARID2, ASXL1, ASXL2, ATF7IP, ATM, ATP6AP1, ATP6V1B2, ATR, ATRX, AURKA, B2M, BAP1, BCL10, BCL11A, BCL11B, BCL2, BCL6, BCL7A, BCOR, BCORL1, BIRC2, BIRC3, BRAF, BRCA1, BRCA2, BRD4, BTG1, BTG2, BTK, BTLA, CALR, CARD11, CBL, CCNB1, CCND1, CCND2, CCND3, CCNT1, CCR4, CCR7, CD274, CD28, CD36, CD58, CD70, CD79A, CD79B, CDK12, CDK4, CDK6, CDK7, CDKN1B, CDKN2A, CDKN2B, CDKN2C, CEBPA, CEBPB, CEBPD, CEBPE, CHD2, CHEK2, CIITA, CKS1B, CNOT3, CRBN, CREBBP, CRLF2, CSF1R, CSF3R, CSNK1A1, CSNK2A1, CSNK2B, CTCF, CTLA4, CUL4A, CUL4B, CUX1, CXCR4, CYLD, DDR2, DDX3X, DDX41, DHX15, DIS3, DNAH5, DNM2, DNMT3A, DOT1L, DST, DUX4, EBF1, EED, EGFR, EGR1, EP300, EPHA3, EPOR, ERBB2, ERBB3, ERBB4, ERG, ETS1, ETV6, EZH2, FANCA, FAS, FAT3, FBXO11, FBXW7, FGFR1, FGFR2, FGFR3, FGFR4, FLT3, FOXO1, FOXP1, FYN, GATA1, GATA2, GATA3, GNA11, GNA13, GNAI2, GNAQ, GNAS, GPR183, GRB2, H1-4, HLA-A, HLA-B, HLA-C, HNRNPA2B1, HNRNPD, HRAS, ID3, ID4, IDH1, IDH2, IGF1R, IKZF1, IKZF2, IKZF3, IL7R, IRAK1, IRF1, IRF2BP2, IRF4, IRF8, ITPKB, JAK1, JAK2, JAK3, JARID2, KDM6A, KDR, KIT, KLF2, KMT2A, KMT2C, KMT2D, KRAS, LEF1, LMO1, LMO2, LRP1B, LTB, LYL1, LYN, MAF, MAFB, MAGT1, MALT1, MAP2K1, MAP3K1, MAP3K14, MAX, MCL1, MDM2, MDM4, MED12, MEF2B, MET, MGA, MLLT3, MPL, MSH2, MSH3, MSH6, MTOR, MYB, MYC, MYCN, MYD88, NCOR1, NCOR2, NF1, NF2, NFKBIA, NFKBIE, NFKBIZ, NOTCH1, NOTCH2, NPM1, NR3C1, NR3C2, NRAS, NSD2, NT5C2, NTRK1, NTRK2, NTRK3, OSBPL10, P2RY8, PASK, PAX5, PBX1, PC, PCLO, PDCD1, PDCD1LG2, PDGFRA, PDGFRB, PDS5B, PHF6, PIGA, PIK3CA, PIK3R1, PIM1, PIM2, PLCG1, PLCG2, PML, PMS2, PPM1D, PRDM1, PRKCB, PRKDC, PRPF8, PSMA1, PSMB8, PSMD1, PTCH1, PTEN, PTPN11, PTPRD, RAD21, RAD51C, RAF1, RAG1, RAG2, RARA, RASA2, RB1, RET, RHOA, RIT1, ROBO1, ROBO2, ROS1, RPL10, RPL5, RRAGC, RUNX1, SETBP1, SETD2, SF3B1, SGK1, SH2B3, SHC1, SMARCA4, SMC1A, SMC3, SMO, SOCS1, SPI1, SRC, SRSF2, STAG2, STAT3, STAT5B, STAT6, STK11, SUZ12, SYK, TAL1, TBL1XR1, TCF3, TCF7, TENT5C, TET2, TLL2, TLR4, TLX1, TLX3, TNFAIP3, TNFRSF14, TNFRSF1B, TOX, TP53, TP63, TP73, TRAF2, TRAF3, TSC1, TSC2, U2AF1, USH2A, VAV1, VEGFC, VHL, VPREB1, WT1, XBP1, XPO1, ZBTB7A, ZEB2, ZFHX4, ZFP36L1, ZRSR2
Column: CAS-111-3367-s004.xlsx-Sup_Table1-Table_S1_Gene_list_included_in_CSeq_panel
Caption: [which included frequently mutated genes in hematological malignancies or targetable molecules in cancer (Table **S1**]  Tables S1‐S6  Click here for additional data file

Genes (44): ABL1, AKT1, ASXL1, BCL2, BCOR, BRAF, BRCA2, CBL, CCND1, CRLF2, DNMT3A, DUX4, EGFR, ETV6, EZH2, FBXW7, FGFR3, FLT3, GATA1, GATA2, GNA11, IDH1, IDH2, IRF4, JAK2, KIT, KRAS, MAF, MAFB, MET, MYC, NOTCH1, NPM1, NRAS, PAX5, PDGFRA, PIK3CA, PTEN, RUNX1, SF3B1, TET2, TP53, TRAF3, U2AF1
Column: CAS-111-3367-s004.xlsx-Sup_Table3-Unnamed_3
Caption: [which included frequently mutated genes in hematological malignancies or targetable molecules in cancer (Table **S1**]  Tables S1‐S6  Click here for additional data file

Genes (184): ACTB, AKT1, ANKRD26, APC, AR, ARID1A, ARID2, ASXL1, ASXL2, ATM, ATRX, BCL11A, BCL11B, BCL2, BCL6, BCOR, BCORL1, BIRC3, BRAF, BRCA2, BRD4, BTG1, BTG2, BTK, CALR, CARD11, CBL, CCND1, CCND3, CD274, CD58, CD70, CD79A, CD79B, CDK6, CDKN2A, CDKN2C, CEBPA, CHD2, CIITA, CNOT3, CREBBP, CSNK1A1, CUX1, CXCR4, CYLD, DDR2, DDX3X, DDX41, DHX15, DNAH5, DNM2, DNMT3A, DOT1L, DST, EGR1, ERBB3, ERG, ETS1, ETV6, EZH2, FAT3, FBXO11, FBXW7, FGFR1, FGFR2, FGFR4, FLT3, FYN, GATA1, GNA13, GNAI2, GNAS, H1-4, HLA-A, HLA-B, HLA-C, HNRNPD, HRAS, ID3, IDH1, IDH2, IGF1R, IKZF1, IKZF3, IL7R, IRF1, IRF2BP2, IRF4, IRF8, ITPKB, JAK2, KDM6A, KDR, KIT, KMT2A, KMT2C, KMT2D, KRAS, LRP1B, LTB, MAFB, MAGT1, MALT1, MAX, MED12, MEF2B, MGA, MSH2, MSH3, MSH6, MTOR, MYC, MYCN, MYD88, NCOR1, NF1, NFKBIE, NOTCH1, NOTCH2, NPM1, NR3C1, NR3C2, NRAS, NSD2, OSBPL10, P2RY8, PAX5, PCLO, PDGFRA, PHF6, PIK3CA, PIK3R1, PIM1, PIM2, PLCG1, PML, PRDM1, PRKCB, PRPF8, PSMD1, PTCH1, PTEN, PTPN11, PTPRD, RAD51C, RASA2, RB1, RHOA, ROBO1, RPL10, RPL5, RUNX1, SETBP1, SETD2, SGK1, SHC1, SMARCA4, SOCS1, SRSF2, STAT3, STAT6, TBL1XR1, TENT5C, TET2, TLL2, TNFAIP3, TNFRSF14, TP53, TP63, TP73, TRAF2, TRAF3, U2AF1, USH2A, VAV1, VPREB1, WT1, XBP1, XPO1, ZBTB7A, ZEB2, ZFHX4, ZFP36L1
Column: CAS-111-3367-s004.xlsx-Sup_Table4-Unnamed_7
Caption: [which included frequently mutated genes in hematological malignancies or targetable molecules in cancer (Table **S1**]  Tables S1‐S6  Click here for additional data file

Genes (7): BCL2, BTK, DNMT1, EZH2, FLT3, HDAC9, PRRT2
Column: CAS-111-3367-s004.xlsx-Sup_Table5-Table_S5_List_of_therapeutic_targets_identified_by_CSeq_assay
Caption: [which included frequently mutated genes in hematological malignancies or targetable molecules in cancer (Table **S1**]  Tables S1‐S6  Click here for additional data file

Genes (7): CCND1, CREBBP, EZH2, FLT3, JAK2, MYD88, TP53
Column: CAS-111-3367-s004.xlsx-Sup_Table5-Unnamed_1
Caption: [which included frequently mutated genes in hematological malignancies or targetable molecules in cancer (Table **S1**]  Tables S1‐S6  Click here for additional data file

Paper: PMC7469806
